Paper: PMC10238091
Source: Rummagene, which extracts columns of genes from supplementary tables. Genes are given as human symbols even where the study used another organism, and not in the table's order.

Column: elife-79386-fig5-data2.xlsx-MSstats_Group_comparison-GeneName; elife-79386-fig5-data2.xlsx-MSstats_Sample_quant-GeneName
Caption: SA2e32∆ samples to generate a fold-change value for each putative interactor (Figure 5e and **Figure 5—source data 2**)  MS stats values used in Figure 5
Genes (495): AAAS, ABCF1, ABCF2, ACLY, ACOT7, ACOT9, ACTG1, ACTL6A, ACTN4, AGPAT5, AHCTF1, AHSA1, ALDH18A1, ALDOA, ANXA1, ANXA3, ANXA7, AP2A1, AP2A2, AP2M1, AP3B1, AP3D1, ARCN1, ATAD3A, ATAD3B, ATP2A2, ATP5F1A, ATP5F1B, ATP5F1C, ATXN2L, BAZ2A, BCCIP, BCLAF1, BOP1, BRIX1, BUB3, CAD, CAND1, CCAR2, CCT2, CCT3, CCT4, CCT6A, CCT7, CCT8, CDC20, CDK1, CFL1, CHD1, CHD4, CHORDC1, CLPTM1L, CLTC, CNN3, COPA, COPB1, COPG1, CPNE3, CPSF1, CPSF6, CPT1A, CRNKL1, CSDE1, CSE1L, CSNK1D, CTPS1, DARS1, DCD, DDOST, DDX1, DDX17, DDX18, DDX21, DDX24, DDX27, DDX39A, DDX46, DDX47, DDX5, DDX52, DDX54, DDX56, DDX6, DHX15, DHX30, DHX33, DHX37, DHX9, DIMT1, DIS3, DLD, DNAJA1, DNAJA2, DNAJA3, DNAJC11, DPM1, DSP, EBNA1BP2, EEF1D, EEF1G, EEF2, EFTUD2, EHD4, EIF2AK2, EIF2S1, EIF3A, EIF3B, EIF3D, EIF3E, EIF3F, EIF3G, EIF3H, EIF3I, EIF3L, EIF3M, EIF4A1, EIF4A3, EIF4G1, EIF4G2, EIF6, ELAVL1, ENO1, EPRS1, ESYT2, ETF1, EWSR1, EXOSC10, EZR, FAR1, FARSA, FARSB, FASN, FBL, FBLL1, FDXR, FLII, FLNA, FSCN1, FTSJ3, FUBP3, FUS, FXR1, G3BP2, GANAB, GAPDH, GART, GATAD2A, GEMIN4, GEMIN5, GFPT1, GNL2, GNL3, GPI, GSK3B, GTPBP4, H1-0, HADHB, HDLBP, HLTF, HNRNPA0, HNRNPA1, HNRNPA2B1, HNRNPA3, HNRNPD, HNRNPF, HNRNPH1, HNRNPH2, HNRNPH3, HNRNPK, HNRNPL, HNRNPM, HNRNPR, HNRNPU, HNRNPUL1, HP1BP3, HSP90AA1, HSP90AB1, HSP90B1, HSPA5, HSPA6, HSPA8, HSPA9, HSPB1, HSPD1, HSPH1, IARS1, IDH3B, IGF2BP2, IGF2BP3, ILF3, IMPDH2, IPO7, IPO9, IQGAP1, KARS1, KHDRBS1, KHSRP, KIF22, KIF2C, KIFBP, KPNA2, KPNA6, KPNB1, KRT18, KRT19, LAS1L, LBR, LDHA, LDHB, LMNA, LMNB1, LRPPRC, LUC7L, MACO1, MAGEB2, MAK16, MAP4, MAPRE2, MARCKSL1, MARK2, MAT2A, MATR3, MCM3, MCM4, MCM5, MCM6, MCM7, MCMBP, MISP, MKI67, MOV10, MRPS22, MRPS27, MRPS5, MTA2, MTHFD1, MTREX, MYBBP1A, MYH9, MYO1B, MYO1C, MYO1D, MYO5A, MYOF, MYSM1, NAA10, NAA15, NAMPT, NAT10, NCLN, NDUFA10, NEDD8, NIFK, NKRF, NMD3, NOC3L, NOL6, NONO, NOP2, NOP56, NOP58, NPM1, NPM3, NUCLEOLIN, NUFIP2, NUMA1, NUP155, NUP160, NUP205, NUP93, NXF1, OSBPL8, P4HB, PABPC1, PAF1, PAICS, PARP1, PCBP1, PCID2, PDCD11, PDCD6IP, PDIA3, PDIA4, PDIA6, PDP1, PDS5A, PES1, PFKL, PFKM, PFKP, PGAM5, PHB1, PHB2, PKM, PLEC, POLR2A, POLR2B, POP1, PPAN, PRDX1, PRKDC, PRPF19, PRPF3, PRPF31, PRPF4, PRPF6, PRPF8, PRSS3, PSMC2, PSMD11, PSMD2, PSMD3, PSPC1, PTBP1, PUF60, PWP2, RACK1, RAD17, RAD21, RAN, RARS1, RBM12B, RBM14, RBM15, RBM28, RBM39, RCC1, RCC2, RFC1, RPA1, RPF2, RPL10, RPL10A, RPL11, RPL12, RPL13, RPL13A, RPL14, RPL15, RPL17, RPL18, RPL18A, RPL19, RPL21, RPL22, RPL22L1, RPL23, RPL23A, RPL24, RPL27, RPL27A, RPL28, RPL3, RPL30, RPL31, RPL32, RPL34, RPL35A, RPL38, RPL4, RPL5, RPL6, RPL7, RPL7A, RPL8, RPL9, RPLP2, RPN1, RPS11, RPS13, RPS14, RPS15A, RPS16, RPS2, RPS23, RPS24, RPS3, RPS3A, RPS4X, RPS6, RPS7, RPS8, RPS9, RPSA, RRBP1, RRP1B, RSL1D1, RTCB, RUVBL1, RUVBL2, S100A9, SCD, SEC24C, SENP3, SERBP1, SERPINH1, SF1, SF3B2, SF3B3, SFPQ, SFXN1, SLC16A1, SLC1A5, SLC25A10, SLC25A3, SLC25A5, SLC2A1, SLC3A2, SLTM, SMARCA5, SMARCC1, SMARCD2, SMC1A, SMC1B, SMC3, SMCHD1, SMPD4, SND1, SNRNP70, SNRPA, SNW1, SON, SPATA7, SPATS2L, SPTLC1, SPTY2D1, SRP72, SRSF1, SRSF3, SRSF7, SRSF9, SSRP1, STAG2, STAT1, STAU1, SUPT5H, SYNCRIP, TAF15, TARDBP, TBL2, TBL3, TCF25, TCP1, TFB1M, THOC2, THRAP3, TIAL1, TIMM50, TLN1, TMEM263, TMEM33, TOP1, TRA2A, TRAP1, TRIM28, TRIP12, TRMT10C, TSLIG3A, TTLL11, TTLL12, TUBA1C, TUBB, TUBB3, TUBB4B, TUBB6, TUFM, TWNK, U2AF1, U2SURP, UQCRC2, USP10, USP36, USP7, UTP18, UTP25, VARS1, VDAC1, VDAC2, VRK2, WDR36, WDR74, XPO1, XRCC3, XRCC5, XRCC6, XRN2, YBX1, YLPM1, YTHDC1, YTHDF2, YTHDF3, ZC3H11A, ZC3HAV1, ZNF326, ZNF622

Column: elife-79386-fig2-data2.xlsx-MSstats_Group_comparison-GeneName
Caption: MS stats values used in Figure 2
Genes (1012): AATF, ABCD3, ABCE1, ABCF1, ABCF2, ABLIM1, ACIN1, ACSL5, ACTG1, ACTR6, ADAM9, ADAR, ADD3, ADNP, AFF4, AFG2A, AFG3L2, AGPAT5, AHCTF1, AHDC1, AHNAK, AIFM1, AKAP1, AKAP17A, AKAP8L, AKAP9, AMOTL1, ANAPC2, ANAPC7, ANKRD11, AQR, ARG1, ARHGAP21, ARHGEF12, ARID2, ARID5B, ASCC3, ASPH, ATAD2, ATAD2B, ATAD3A, ATAD3B, ATAD5, ATF2, ATP13A1, ATP2A2, ATP2C1, ATRX, ATXN2L, AURKB, BAIAP2, BAIAP2L1, BAZ1A, BAZ1B, BAZ2A, BBX, BCLAF1, BCORL1, BLM, BMS1, BOP1, BPTF, BRD2, BRD7, BRD8, BRPF1, BUD13, BYSL, C19orf47, C1orf35, CAAP1, CACTIN, CAD, CALML5, CAMK2D, CANX, CAPRIN1, CASC3, CASP14, CAVIN1, CAVIN3, CBX2, CBX4, CBX6, CBX8, CCAR1, CCDC137, CCDC47, CCDC59, CCDC71, CCDC86, CCDC9, CCNK, CCNT1, CCNT2, CD44, CDC16, CDC20, CDC27, CDC40, CDC5L, CDC73, CDCA2, CDCP1, CDH3, CDK12, CDK5RAP3, CDK9, CDS2, CEBPZ, CENPB, CENPC, CENPF, CENPT, CENPV, CEP170, CEP350, CEP72, CEPT1, CERS2, CGN, CHAF1A, CHAMP1, CHD1, CHD2, CHD3, CHD6, CHD7, CHD8, CHD9, CHERP, CHTOP, CIZ1, CKAP2, CKAP2L, CKAP4, CLASRP, CLINT1, CLK3, CLPTM1L, CLTC, CMAS, CNOT1, CNOT12, COIL, COL17A1, COPA, CPSF1, CPSF2, CPSF6, CPT1A, CSPP1, CSTA, CSTF3, CTCF, CTDSPL2, CTNNA1, CTNNB1, CTR9, CUL4A, CUL4B, CWC22, CYFIP1, DAD1, DAP3, DBN1, DCAF1, DCAF13, DCD, DDB1, DDOST, DDX1, DDX10, DDX17, DDX18, DDX20, DDX21, DDX23, DDX24, DDX27, DDX28, DDX31, DDX41, DDX46, DDX5, DDX51, DDX52, DDX54, DDX55, DDX56, DGAT1, DHX15, DHX29, DHX30, DHX33, DHX36, DHX37, DHX38, DHX57, DHX8, DHX9, DIDO1, DKC1, DMAP1, DNAJA1, DNAJB12, DNM2, DNMT1, DNMT3A, DNMT3B, DNTTIP2, DOCK7, DOT1L, DPF2, DPY19L1, DSG1, DSG2, DYNC1H1, EBNA1BP2, ECT2, EDC4, EED, EEF1D, EEF1G, EHD4, EHMT1, EHMT2, EIF2AK2, EIF2B5, EIF3D, EIF3E, EIF6, ELAVL1, ELOVL1, ELOVL5, ELOVL7, EMC1, EMD, EP400, EPB41, EPB41L2, EPN1, ERH, ERLIN1, ERLIN2, ESCO1, ESF1, ESRP1, ESRP2, ESS2, ESYT2, EWSR1, EXOC4, EXOSC10, FABP5, FAF2, FAM111A, FAM120A, FANCD2, FANCI, FAR1, FARP1, FASN, FASTKD4, FAT1, FBL, FBLL1, FBXO11, FBXO28, FIP1L1, FLII, FLNC, FMR1, FNDC3A, FNDC3B, FOXJ3, FTSJ3, FUS, FXR1, FXR2, G3BP2, GAK, GATAD2A, GATAD2B, GBF1, GCN1, GEMIN4, GEMIN5, GLE1, GNL2, GNL3, GNL3L, GOLGA2, GPATCH1, GPATCH4, GPATCH8, GPC1, GPC4, GPR180, GTF2I, GTF3C2, GTF3C3, GTF3C4, GTF3C5, GTPBP4, GTSE1, H1-0, H1-10, H1-2, H1-4, H3-7, HACD2, HACD3, HADHA, HADHB, HCFC1, HDAC1, HDGFL2, HDLBP, HEATR1, HELLS, HELZ, HIGD1A, HIP1R, HLTF, HM13, HNRNPA0, HNRNPAB, HNRNPC, HNRNPDL, HNRNPH1, HNRNPH2, HNRNPL, HNRNPM, HP1BP3, HSD17B4, HSP90AB1, HSPD1, ICE1, IGF2BP2, IGF2BP3, IGF2R, IGHMBP2, IGL, ILF2, ILF3, IMMT, IMP4, INCENP, INF2, INTS12, INTS2, INTS3, INTS5, INTS6, INTS7, INTS8, IPO7, IQGAP3, ITPR3, ITPRID2, JARID2, JUP, KANK2, KAT7, KDM1A, KHDRBS1, KHSRP, KIAA1671, KIDINS220, KIF18A, KIF18B, KIF1C, KIF20A, KIF22, KIF23, KIF2A, KIF2C, KIF4A, KIFC1, KMT2A, KMT2B, KNL1, KPNA2, KPNA3, KPNB1, KPRP, KRR1, KRT18, KRT19, KRT2, KRT6B, KTN1, L3MBTL3, LARP1, LARP4, LARP4B, LARP7, LAS1L, LBR, LCOR, LEMD2, LEMD3, LETM1, LIG3, LIMA1, LMNA, LMNB1, LMNB2, LMO7, LONP1, LPCAT3, LRIF1, LRPPRC, LSR, LUC7L, LUC7L2, LUZP1, LZTS2, MACF1, MACROH2A1, MACROH2A2, MAD1L1, MAGEB2, MAGT1, MAK16, MAP1S, MAP4, MAP7D3, MBD1, MBIP, MBNL1, MBOAT7, MCM10, MCM3AP, MCM4, MCM5, MCM6, MCM7, MCRS1, MDC1, MDN1, MED1, MEN1, MEPCE, METTL15, MFAP1, MGA, MIB1, MICAL2, MICALL2, MISP, MKI67, MOV10, MPHOSPH10, MPHOSPH8, MRM3, MRPL15, MRPL37, MRPL38, MRPL4, MRPL44, MRPS18B, MRPS22, MRPS27, MRPS30, MRPS31, MRPS5, MSH2, MSL1, MTA1, MTA2, MTDH, MTOR, MTREX, MTUS1, MYBBP1A, MYCBP2, MYH10, MYH14, MYH9, MYO1B, MYO1C, MYO5A, MYO5C, MYO6, MYOF, NAT10, NAV1, NBN, NCAM2, NCAPD2, NCAPD3, NCAPG2, NCAPH2, NCBP1, NCBP3, NCKAP1, NCLN, NCOA5, NCOR2, NDC1, NDUFS1, NFRKB, NGDN, NHSL1, NHSL3, NIFK, NIPBL, NLE1, NOC2L, NOC3L, NOC4L, NOL10, NOL11, NOL6, NOL7, NOL9, NOLC1, NOM1, NONO, NOP14, NOP2, NOP53, NOP56, NOP58, NPAT, NPM1, NR2C2, NRF1, NSD1, NSD2, NSD3, NSMCE3, NSUN2, NUCLEOLIN, NUFIP2, NUMA1, NUP107, NUP133, NUP153, NUP155, NUP160, NUP188, NUP205, NUP210, NUP35, NUP85, NUP88, NUP93, NUP98, NUSAP1, NVL, OFD1, ORC3, OTUD4, OXA1L, PABPC4, PABPN1, PAF1, PAK1IP1, PAPOLG, PARP1, PBRM1, PCBP1, PCF11, PCM1, PCNT, PDCD11, PDS5A, PDS5B, PELP1, PES1, PGAM5, PHC3, PHF12, PHF2, PHF20, PHF6, PHF8, PHIP, PICALM, PIK3C2A, PINX1, PKP1, PKP2, PKP3, PLEKHA6, PLRG1, PML, PNKP, PNN, PNO1, POF1B, POGZ, POLR1E, POLR2A, POLR2B, POLRMT, POM121, POM121C, POP1, POU2F1, PPFIBP1, PPHLN1, PPIG, PPP1CC, PPP1R12A, PPP1R9B, PPP2R1A, PPRC1, PRKDC, PRORP, PRP4K, PRPF19, PRPF3, PRPF31, PRPF38A, PRPF4, PRPF40A, PRPF6, PRPF8, PRRC2A, PRRC2B, PRRC2C, PSIP1, PSMC2, PSMC5, PTBP1, PTCD3, PTDSS1, PTDSS2, PUF60, PUM1, PUM2, PUM3, PWP2, QRICH1, QSER1, RACGAP1, RACK1, RAD21, RAI1, RALY, RAN, RANBP2, RANGAP1, RAVER1, RBBP4, RBBP6, RBM12B, RBM14, RBM15, RBM15B, RBM19, RBM22, RBM25, RBM26, RBM28, RBM33, RBM34, RBM4, RBM5, RBM6, RBMX2, RCL1, RER1, REXO4, RFC2, RFC3, RFC4, RFT1, RFX7, RGPD8, RHBDD2, RIF1, RING1, RLF, RLIM, RMP64, RNF169, RNF213, RNF40, RPF1, RPF2, RPL10A, RPL11, RPL13, RPL14, RPL15, RPL18, RPL18A, RPL19, RPL21, RPL23, RPL23A, RPL27, RPL28, RPL29, RPL30, RPL31, RPL34, RPL35A, RPL4, RPL5, RPL6, RPL7, RPL7A, RPL8, RPL9, RPN1, RPN2, RPRD2, RPS11, RPS13, RPS14, RPS16, RPS17, RPS18, RPS19, RPS23, RPS24, RPS25, RPS27, RPS3, RPS3A, RPS5, RPS6, RPS6KA4, RPS7, RPS8, RPS9, RRBP1, RREB1, RRP1, RRP12, RRP15, RRP1B, RRP9, RRS1, RSBN1, RSBN1L, RSL1D1, RSRC2, RTCB, RUVBL1, RUVBL2, SACK1H, SAFB, SAMD1, SAMM50, SAP18, SART1, SART3, SBSN, SCAF11, SCD, SDAD1, SDC1, SDC3, SEC16A, SEC63, SENP1, SERPINB12, SETD2, SETX, SF1, SF3A1, SF3A2, SF3A3, SF3B1, SF3B3, SF3B4, SFN, SFPQ, SFXN1, SGPL1, SH3KBP1, SHROOM3, SIN3A, SIPA1L3, SKI, SLC12A2, SLC16A1, SLC16A3, SLC1A5, SLC25A1, SLC25A11, SLC25A3, SLC25A5, SLC29A1, SLC2A1, SLC35A1, SLC35B2, SLC35E1, SLC38A10, SLC39A7, SLC3A2, SLTM, SLU7, SMARCA1, SMARCA2, SMARCA4, SMARCA5, SMARCAD1, SMARCAL1, SMARCB1, SMARCC1, SMARCC2, SMARCD2, SMARCE1, SMC1B, SMC3, SMC4, SMCHD1, SMPD4, SMTN, SMU1, SNRNP200, SNRPB2, SNRPD2, SNRPD3, SNW1, SOAT1, SON, SP1, SP110, SP3, SPAG5, SPATS2, SPEN, SPOUT1, SPTAN1, SPTBN1, SPTBN2, SPTY2D1, SQSTM1, SRBD1, SRCAP, SRFBP1, SRP68, SRPK1, SRPK2, SRPRA, SRRM1, SRRT, SRSF1, SRSF10, SRSF7, SSRP1, STAU1, STOML2, STT3B, SUPT16H, SUPT5H, SURF4, SURF6, SUZ12, SYNCRIP, TAF15, TAF6, TASOR2, TBL3, TCF20, TCF25, TCF7L2, TCOF1, TENT4B, TERF2, TEX10, TFIP11, THOC2, THRAP3, TIAL1, TIMM50, TJP2, TLK1, TLK2, TM9SF1, TM9SF2, TM9SF4, TMEM165, TMEM201, TMEM209, TMEM245, TMEM43, TMPO, TMTC3, TNRC6A, TOE1, TONSL, TOP1, TOP2A, TOP2B, TOP3A, TOR1AIP1, TP53BP1, TRIM24, TRIM25, TRIM28, TRIM33, TRIM56, TRIP12, TRMT10C, TRMT1L, TSPYL2, TSR1, TTF1, TUBGCP2, TUFM, TXLNG, U2AF2, U2SURP, UBAP2, UBAP2L, UBTF, UFL1, UHRF1, UHRF2, UPF1, UQCRC2, URB1, URB2, USP10, USP36, USP42, USP7, UTP14A, UTP15, UTP18, UTP20, UTP3, UTP4, UTP6, VAMP5, VANGL1, VARS1, VDAC1, VDAC2, VIRMA, VWA8, WAPL, WDR12, WDR18, WDR3, WDR33, WDR36, WDR43, WDR5, WDR74, WDR75, WDR76, WFS1, WIZ, WRNIP1, WWP2, XPC, XPO1, XPR1, XRCC5, XRN2, YBX1, YTHDC1, YTHDC2, YTHDF2, YWHAZ, YY1, ZBTB11, ZBTB17, ZBTB20, ZBTB40, ZC3H11A, ZC3H13, ZC3H15, ZC3H18, ZC3H4, ZC3H6, ZC3HAV1, ZCCHC3, ZCCHC8, ZFC3H1, ZFHX3, ZFP62, ZFR, ZGPAT, ZKSCAN1, ZMPSTE24, ZMYM3, ZMYM4, ZMYND11, ZNF280C, ZNF281, ZNF292, ZNF316, ZNF326, ZNF384, ZNF407, ZNF445, ZNF451, ZNF512, ZNF512B, ZNF516, ZNF592, ZNF598, ZNF609, ZNF622, ZNF638, ZNF644, ZNF652, ZNF668, ZNF687, ZNF865

Column: elife-79386.pdf-54-Unnamed_0; elife-79386.nxml--Protein
Caption: Mountant with DAPI (Thermo Fisher Scientific) to stabilize overnight in dark before imaging. See **Table 3**  Antibodies used in this studySA1SA2CTCFRAD21GFP-TRAPGFPmAIDOsTIRSMC3CHD6MCM3HNRNPUL2YTHDC1FTSJ3FANCITAF15DHX9SSRP1INO80ESYT2S9.6RNASE H2AQRPOLR2MAU2NIPBLH3Name(SecondaryAbs)Donkey anti-RabbitDonkey anti-GoatDonkey anti-mouseDonkey anti-rabbitDonkey anti-goatGoat anti-MouseGoat anti-RabbitRabbit anti- Goat
Genes (20): AQR, CHD6, CTCF, DHX9, ESYT2, FANCI, FTSJ3, HNRNPUL2, INO80, MAU2, MCM3, NIPBL, POLR2A, RAD21, SMC3, SSRP1, STAG1, STAG2, TAF15, YTHDC1

Column: elife-79386-fig2-figsupp1-data2.xlsx-Sheet1-Figure_2_-_figure_supplement_1_-_source_data_2_Table_in_a
Caption: Sequence motifs for proteins tested in Figure 2a
Genes (5): CHD6, CTCF, ESYT2, HNRNPUL2, MCM3
